Paper: PMC5001654
Gene lists read by software from the paper's tables and supplementary files (Rummagene). Names were converted to human gene symbols, whatever the organism studied; row order is not kept.

Column: itt-5-069.nxml--TLR
Caption: molecular patterns (DAMPs) that are endogenous ligands released at the site of tissue damage (**Table 1**)  Endogenous ligands of human TLRsTLR1TLR2TLR3TLR4TLR5TLR6TLR7TLR8TLR9
Genes (9): TLR5 TLR3 TLR9 TLR7 TLR6 TLR4 TLR1 TLR8 TLR2
